Paper: PMC9099436
Gene lists read by software from the paper's tables and supplementary files (Rummagene). Names were converted to human gene symbols, whatever the organism studied; row order is not kept.

Column: fonc-12-853026.nxml--Biomarker
Caption: COMMD2 and immune cell biomarkers in LIHC using the GEPIA database. As listed in **Table 2**  Correlation analysis of COMMD2 with immune cell biomarkers in LIHCCD19CD79ACD8ACD8BCD4NOS2IRF5PTGS2CD163VSIG4MS4A4ACEACAM8ITGAMCCR7HLA-DPB1HLA-DQB1HLA-DRAHLA-DPA1CD1CNRP1ITGAX
Genes (21): CD4 CD79A CD1C ITGAM HLA-DPB1 PTGS2 MS4A4A VSIG4 CD8A NOS2 HLA-DRA NRP1 HLA-DPA1 CCR7 IRF5 ITGAX CD163 CEACAM8 HLA-DQB1 CD8B CD19
